Paper: PMC11304246 (part 3 of 4)
Gene lists read by software from the paper's tables and supplementary files (Rummagene). Names were converted to human gene symbols, whatever the organism studied; row order is not kept.

Column: ADVS-11-2400692-s009.xlsx-PAR-CLIP-DAZ1-1_peaks-PAR-CLIP-1
Genes (2409): SERPINH1, MTMR6, YTHDF2, KDELR2, NBPF19, RPS6, RPL3, CDC42SE1, USP10, CIRBP, DNAJB9, GYS1, CSE1L, HNRNPA2B1, ADSL, YWHAB, SNORC, ZFYVE21, C10orf53, RPS5, SON, ZNF618, SNX5, HNRNPU, LRRC20, CTRC, GRPEL1, TPK1, RBBP4, PSMA6, CPNE3, ITSN2, UQCRHL, SUPT16H, CFL1, NBN, FES, TMEM14C, DAZ2, GBP4, MSRB1, HSPB1, GRAMD2A, PPP1R14B, GAL3ST1, DAZAP2, JPT1, ATG13, GLIPR2, MIMS2, EI24, ARID5B, NAA50, PALM2AKAP2, PATL1, CPEB4, DDX24, SMPD4, BAZ1A, SCO1, C19orf67, DHRS13, GSN, CLPTM1L, RBM3, SNRNP48, AGBL5, ATP5MC2, EIF4G2, MIMS1, RAB11A, ZMIZ2, TULP3, B2M, MCTP2, PMF1-BGLAP, ARHGAP29, CDK2AP1, VCP, CAD, OSBPL2, MAST4, CRYBA1, GUCA1A, CD160, CNOT12, AMOTL1, FKBP1A, AHNAK, MYO1A, NDUFAF4, HOXC6, CORO1C, GALNT10, ARFGEF1, RPS16, RPL4, KCTD3, WDR45B, PLP2, PMAIP1, OLFML3, FOXG1, H3-5, ARHGEF12, MTX3, NBPF11, MSMP, RAD23B, MAN1A2, HOXD13, ATP6V1C1, PTK2, MOGS, RHNO1, RPL7L1, SLC39A9, MAN2C1, ITGA2B, TASOR2, PPP1R12A, EGFR, C1orf216, PMP22, EARS2, NSF, JAK1, GNB5, SRP54, TBL1XR1, RPL36AL, MAPK1IP1L, WNT5A, CSNK1E, FSCN3, KMT2C, LLPH, TSG101, MTMR4, PRKAA1, CYCS, FASN, PGM3, LIMA1, CFAP157, PDSS1, LMAN1, TIMM13, FKBP4, SEPHS2, DVL2, NUTF2, SRFBP1, TMEM208, STX17, RNF44, PPIA, SSR1, OIT3, MVP, HPF1, ALG2, NUP58, PPP2R2A, CSDE1, XRCC5, CKAP4, SLC26A9, CTNND1, VPS39, RABL2B, DCP2, NFIB, CD82, TFRC, RAB7A, ZBP1, EIF2S3, LEAP2, NEK7, EPHX3, ERICH6B, ERO1A, LIN7C, NFE2L3, ZNF121, ZDHHC7, ARPP19, ACTL6A, GLRX2, BIRC6, RUMY3, EGLN1, P4HB, HMGB1, AREL1, CHTF8, MPPE1, ARL5B, KAT7, YWHAE, TNFAIP1, SREK1, PTEN, EIF3C, MYBPC1, S100A10, RBM26, APEX2, PABPN1, NUP210L, IVNS1ABP, C5orf24, ALYREF, CLDN12, PDE12, CARS2, GNPDA1, NAA11, KIF14, PTTG1IP, IDH1, ANAPC13, GOLGA3, ZNF599, SIGLEC6, PCMT1, APP, ISG20L2, ANP32A, HOXB2, AGFG1, PSMF1, TUT1, MESD, POLR2D, CERK, PGAM1, SMAD5, CASC3, MDM4, AMFR, DLX1, MPRIP, CCT2, CCT6A, BAG4, TKT, HEATR1, TSLIG2, CUL9, IPO8, CNOT1, PIP4K2A, CLIC1, TMEM248, H1-4, MRPL17, GORASP2, RPL10, BLTP2, RPS18, YDJC, PRRT2, NBPF1, MXRA7, TAF6, BBC3, KMT2D, KRTCAP3, CACNA2D4, CAMK2N1, CAB39, LRPPRC, WDR74, GP5, CDK6, ALDH1L2, SUZ12, SEC61A1, SHF, RPS3, HNRNPK, BRK1, CREG1, BCAR3, C9orf40, SF3A1, GCLC, CDC34, EFHC1, PRKAR1A, FAM89B, MED6, RPS26, RBM22, MACROD1, ENO2, EYA4, NDUFS5, PEX11B, JUND, CTH, PSMB4, MAPKAPK3, RFPL4A, NUP62, PCLO, ZC3H18, RDX, MT-CO2, AP1M1, SAMD5, MLH1, NT5C2, NOL6, EIF5, MED28, WEE1, CERS2, TOMM7, RNF225, USP53, HNRNPA1, IL6R, ELK4, URM1, TMPO, TUG1, MMACHC, KYAT3, PIH1D2, HOXC8, RNF41, HSPA6, CDC40, RPS14, TRIM41, CSRP1, PSMA1, SLC2A1, GCAT, TLE4, TBC1D20, CD63, HAUS2, TUBB, PQBP1, EIF4H, EIF2AK1, IGFBP2, ENO3, LBH, HMBS, CLSPN, FAM114A2, LSM14A, ELP2, EIF3H, ABL2, TNFAIP2, DNAJA1, SELENOH, TFAP2D, PPIP5K2, SLC38A1, THAP12, ANAPC5, RPL10A, PSEN1, SLC25A3, TARDBP, TBC1D15, RAB35, RTN4IP1, SETX, CDK11A, TSEN34, BLCAP, HYAL2, EID1, TMEM33, PKP4, GSTM4, ASIP, PARP6, NPTN, TADA2B, HACD3, GRB10, NPIPB13, RAB14, C12orf57, PPIL2, GLB1, DONSON, KDM4B, EWSR1, IRF1, PACSIN2, LIMK1, SBDS, LUC7L2, SVIL, NUS1, INHBA, MNMIP1, EEIG2, HSPH1, ADGRB3, CACNG1, RPL7A, RUMY2, C14orf132, RGL2, BBS2, TFAM, PDLIM1, HDAC9, CTSL, DAD1, TECTA, SURF4, MED13L, MYO5A, SPG11, NOXRED1, ZMAT3, PPP4R3A, RNF34, NIBAN2, SET, TMED1, VMA22, PDE4D, DCAF7, SRRM2, RSL1D1, FIGNL1, DAZ3, C6orf163, RCC2, ZYX, HLA-E, UBE3A, RERE, TMSB4X, KLF4, ZNF587, CNOT6L, TNFRSF4, RANBP6, MID1, ACVR1, ST3GAL2, NOB1, ATP2A2, KANSL3, BAG6, H4C14, ZNF318, EFL1, PLEKHA5, GRB2, TEF, SRRM1, DAZ1, MEIOC, UBE2J2, MAT2A, PSMD4, ARID1B, PTGES3, TP53, PTDSS1, TXNL1, FUBP1, TBX6, MYO15A, VRK1, EFCAB9, PLOD1, MBNL3, MT-ND2, TYSND1, TACC1, UNC13D, ANP32E, B3GALT9, ANP32B, FGFR3, ATAD1, CD180, FAM199X, SRPK2, PLXDC1, GPR143, EEF1A1, PCNP, ZNF787, SH3GLB1, SLC1A5, DCBLD2, AP5M1, TMEM39A, CFHR4, MT-CYB, LARP4, FHL1, MTHFD1, H2AZ2, EPHA2, EPHA10, RFLNB, MRPS26, AK2, PROSER1, JUN, MRPL30, SUCLG1, SLC29A1, NME2, MPV17, AMZ1, PNMA1, IFNGR1, B3GNT4, CD109, MORF4L2, IGFBP5, CDC23, FAM111A, TRIP6, WWTR1, CLASP1, SACK1D, RIC8A, BCAP31, ASB13, NAV3, POLE4, TPBG, SCYL2, UBQLN4, EIF4A2, CCN1, AP2M1, INPPL1, EXT1, DAZL, GSK3A, FBXO34, BRD2, CDS2, CD44, TOP2A, TM9SF2, TIMP2, CLIP4, SMARCD1, ARPC1A, GADD45A, SAFB2, GPR3, ZNF595, ARV1, ESYT1, DVL3, CIT, RSL24D1, TREX1, HGS, SFPQ, DIP2B, EMC8, VAC14, SEPTIN9, SLC25A32, KAT14, RC3H2, PRRC2C, TUBB4B, SRSF2, UQCRC1, ZC3H11B, ITSN1, TLN1, CISD3, RPL8, SMIM41, VAPA, ELF1, BSG, CHRAC1, MT-ND6, UPK3BL2, PSMD5, MED13, GPI, RPL9, VAMP3, BTF3, MBTPS1, FYTTD1, BACC1, S100A11, RUFY3, ENC1, COA1, PRPF38A, PRNP, TNK1, ZNF655, CCND1, SLC35F2, NPIPB5, PPP2R1B, SMC2, MT-ND1, SEL1L, CMTM3, PIH1D1, RPL7, CAMSAP1, TTC21A, LENG9, CLTA, VEGFA, NARS1, MAML1, TGFBI, SEC31A, GNB2, LAMA4, BBS9, INPP5F, ZNF22, FRMD7, CLDN15, MARCKSL1, GMPS, UBE2D4, ZBTB39, ZNF81, FOXD1, NAV1, IL18BP, QRFP, CHCHD2, EPB41L3, CDKN2C, MSL1, LARP1, ZCCHC9, IMPA1, NOC2L, TMEM235, MT-ATP6, CACUL1, PID1, BTF3L4, XIAP, SLC39A14, CKAP5, PLEKHB2, ACTR2, CEP55, NONO, DYNC1H1, SRSF1, PGAP2, RPL17, DPH1, MT-ND4, NAP1L1, PDPR, TTLL12, HSP90AB1, XBP1, RCAN1, CBX6, IST1, LRRC8A, INCENP, PPP1CB, DRG1, MMD, ZFP90, ZFAND5, GAPVD1, MAP4K4, EIF5A2, MACROH2A2, CEACAM19, RGPD5, PCNX1, NECAP1, NUP98, RPP30, SLIT1, SNX30, ITGB1, MARCHF6, AMBP, GPS2, TCEAL9, SLC35A4, CSNK2A1, COTL1, FBXL2, SPEN, PDGFC, TAB2, HTRA4, CTF1, SERP1, H1-0, CDK12, PXDN, RBPJL, ADCY3, TOPBP1, CCDC88A, CEMIP2, GAPDH, MSL3, PDIA3, PTPN3, C6orf89, HSP90AA1, TCF7L2, COG5, GRAMD1A, TMEM240, PLLP, RB1CC1, QKI, MAPKAPK2, NEK9, ARL4C, CALCOCO2, UFD1, ZNF853, C9orf43, IQGAP3, H4C2, NBPF12, SLC44A1, PCNX2, TFCP2, CHD4, EFTUD2, RBM25, USP13, HP1BP3, OPN1SW, HBEGF, OCIAD1, FBXL14, CTSB, ADIPOR2, TFAP2E, C1orf56, PARD3, SSH2, CEP170B, ATP5F1E, FADS1, ATP5MF, LYN, RAB11FIP2, MDP1, C1orf54, TOR3A, YKT6, MRPL24, B4GALT2, POFUT4, DCAF17, UQCRH, SF1, ABCC5, TANC1, BPNT2, TNPO1, SLC20A1, ADAM17, XDH, CHMP1A, HABP4, TINF2, TMCO1, CRNKL1, PARD6B, ARF6, HSPA13, AKAP12, TUBA1B, TRIP12, MAT2B, LHX3, SETD4, PRRC1, MYO1B, SELENOT, ZFX, SNX9, CHERP, SDC1, PGD, NAMPT, PYCR1, SAMD4B, ZCCHC7, DDX56, TMED9, PCDH12, POLR1H, FKBP10, CCNL1, ATXN7L3, KANK2, GPHB5, PKM, DDX23, PPIL1, TNIP2, HNRNPL, DDX6, ACTR6, PUM3, TARS2, RTN4, POR, CENPU, CSNK2A2, PABPC1L, TNFRSF1A, ZNG1A, TRIM33, CMAS, ALKBH5, PIP4P1, RPA2, PHYHD1, LOXL3, ZCCHC3, DUSP18, BMAL1, DYRK4, TIAL1, MAPK13, ZNF644, LOC728392, PHEX, MAP7D1, STC2, ZNF490, NDFIP1, XPO1, PPHLN1, PLEKHG3, ELF3, FBXW2, FOXO3, SRSF9, RIC1, F3, PIGO, ARHGEF4, ZFP36L1, SRF, CLTC, DDX55, ITGB7, CDIPT, CFP, L3HYPDH, PITHD1, SLC46A3, PDLIM7, KDM1A, ULK3, KIF5B, PEPD, MMP23B, UCP2, GLRX5, PCED1B, ARIH1, VOPP1, SRPX, TAF7, NUDCD2, ZC3HAV1L, SIDT2, PRSS23, CD151, CD37, SPOCK1, ZNF706, WNK1, WAC, TMEM127, BEX3, CBX3, TMEM245, TPM4, MCL1, CASP7, TMCC1, ELAC2, CCDC71L, ATP5F1A, SEC22B, KLF5, CFAP44, SF3B3, TIA1, AKIRIN1, PPP1CC, NBPF8, PRKAG2, KIF20B, LBR, ERP27, DRC1, HAUS4, IFT20, PDHX, VMP1, NRBP1, MTERF4, SNRNP70, CPSF6, SCNM1, RPS6KC1, SMU1, KDM2A, FLCN, EPHA1, FURIN, TSPAN13, DAZAP1, MKI67, UTP11, CCDC13, CNOT9, SLC15A4, ENTREP3, UBE2N, ZNG1F, DYRK2, HIF1AN, CENPA, GTPBP1, MTDH, RACK1, AMD1, VGLL3, NET1, FBXL20, ACCSL, ZNF586, TRIR, CDKN1A, EIF5AL1, KLF13, TTLL5, PPFIA4, CKS1B, ZNF507, CADM1, FAM120AOS, FBXO7, NDUFA5, ECI1, PDXDC1, RHOBTB3, TSFM, ATP6AP2, REC8, DICER1, ZNF26, IDS, RAN, NAA30, BACE2, JOSD1, MYO9B, PAWR, RALGDS, TPD52L2, ATP6V0A1, FNTA, FTH1, PHTF1, SPNS2, GBF1, GJD4, ORC2, M6PR, MAOB, CLCC1, SRGAP2B, PRR19, STIP1, AUTS2, MAPK1, GPX8, TMEM237, ATG12, HJV, LRRC58, MIER1, CT45A9, RFK, SDS, TIMM22, FYN, RNF4, VBP1, ATRX, ADPRS, EGFL8, EIF4G1, RBM6, ADPGK, LYPLA2, RASA2, INPP5E, FAM209A, RNF187, SDE2, RPP14, NT5DC4, SNX13, FAM3C, ZFP36L2, RCAN2, RNF11, DDX47, COQ10B, E2F7, SDCBP, EIF2AK2, TM2D2, DNTTIP2, NUCKS1, PAPOLA, TNIK, MYRFL, PHC3, KIRREL1, TMEM165, SSBP3, POLR2M, YWHAZ, RPL13, OMA1, INSIG1, CFAP141, LANCL2, ENO1, PRR3, PYGO2, AGO2, MSH2, FBXW11, GNGT2, NDUFB9, SYNJ2, ACAP2, PSMB7, RABGEF1, OLFM2, ETS2, CD2AP, APLP2, LMNB1, CEBPG, S100A16, RPS28, SKP1, HSF5, RPL13A, AUP1, AAMP, SLC35E2B, PPM1B, COX7A2L, LZIC, TFDP1, LSMEM1, ZBTB43, CPSF4, CDV3, EPHB2, PPM1M, ZMYM3, LYRM7, ERH, INO80E, PRKAR2A, FOSL2, PRKCSH, RBM23, HDGFL1, MAMLD1, SERPINE1, RANBP2, TIMM8A, PPARD, ANLN, MRPL42, NCAPH, ZNF148, DIAPH1, TOR1A, ATP5F1B, MT-ND3, RAI14, CNIH1, UBE2E3, PEF1, STT3B, DPY19L3, NCLN, ACP1, UBE2V1, RAB18, MRTO4, USP19, BRD10, DCK, MTCL3, EIF3E, MAP3K13, CCT3, C2orf69, KLHDC9, MAP3K12, ATP6V1E1, MYO9A, LEPROT, ZYG11A, ASPM, FNDC3B, CT45A2, NMD3, SRSF5, GABARAP, SPATA21, ZNG1B, UBE2V2, CREBZF, TPRG1, RNF183, CDK17, PRPF8, KPNA3, GTF2E2, USP44, SPARC, SYNGR2, MAP3K1, CANT1, TOR4A, ITM2C, ARG2, DPYSL3, CCNI, SNRPA1, FOXJ3, FCHSD1, SUPT5H, TADA1, FLNA, POLR2B, DAB2IP, TRIM28, GUSB, ERCC6, NIPAL4, OR5B21, CYP51A1, COPS5, LSM12, AEBP2, MAD2L1, MYBPHL, RPL35, TAF15, ITGA5, TRMT1L, DERL2, BBX, NOP2, PMPCB, SUGP2, TSC22D2, SHISA5, BICDL1, SRGAP2, ID3, TWIST1, RBM33, RUMY4, RBM34, PSMA3, OSBPL7, SLC30A7, CXCL16, OAS3, ZFAND3, USP39, HMGN2, CBX1, HOXA9, POMT2, DYNLL1, RBPJ, TNKS, ZACN, H1-2, H3-3B, PUS7, JADE2, NDUFA11, PGAM4, CNOT8, PUM1, UBA2, C11orf65, HOXA10, STAG2, MARVELD2, RABL2A, RPL29, UBP1, NHSL2, DCLRE1B, HDHD5, GLUD1, PRRT1B, SPRING1, WSB1, MARCKS, RGPD3, GLUL, MBNL1, HUWE1, PSMB1, SRSF10, TRUB2, TM4SF1, TPT1, CALM2, CFAP126, ARHGEF1, UBE2S, SLC71A1, STT3A, E2F8, CARM1, KPNA2, DYNLT1, UNC119, COPRS, HAPLN1, DGLUCY, TMEM163, SYNPO2, PARP15, IPO5, ZFAND6, AMPD2, HPRT1, RHOC, SLC35H1, IGFBP4, MICB, OAZ1, GTF3C4, SMG5, RABGGTB, SSR3, COX6A1, NANOGNB, PPP2R5C, MET, FAM13B, PAFAH1B2, CD276, LSM4, GTF2A2, FTCDNL1, CNTF, HIF1A, PTMS, DDOST, SDHC, SAMD1, SRXN1, RPL11, TMEM250, VAT1, YTHDC2, ZNF761, RAD21, TPST1, KCNMA1, NOTCH2, CKAP2, ICE1, CPNE2, CBFB, UHMK1, CHD8, LDB1, EIF1, RPL35A, ZNF286A, SC5D, RPS6KA2, ZNF561, CRKL, NOP53, ATF4, UXS1, H3C12, EMP1, CMIP, SLTM, ZNF207, CD24, MEX3B, PEX39, ATRAID, ABCD3, CHST12, STK38L, GOLIM4, PLAC8L1, EP300, CWF19L1, STRADA, ALG1, C5orf34, IKZF4, ADNP, XPO5, CTTN, MTHFD2, STK32A, ARPC5L, H2BK1, TMED4, GFOD2, CCND3, HMGN4, STRAP, C8orf33, GDI2, CAPZA1, RPL6, UQCC6, RC3H1, RRP1B, RAD1, VANGL2, GDF9, DDX17, XG, CDC25B, SMC1A, XKR8, VAMP4, SMDT1, RRM2, CTBP1, FDFT1, FAM229A, DDHD1, RILPL1, USP21, KCNJ14, HNRNPA3, SLC25A37, AP1G1, TMTC3, DDI2, MIS18A, C9orf78, UBL5, SPEF1, POLR2K, PGK1, GUCD1, DPH7, FICD, TM7SF3, SMG7, ZIC2, ERCC3, LINC02798, SKIL, AMHR2, SIX1, FXR1, TNS3, ZPR1, DNAJA3, TOMM70, RBFOX2, GTF2H3, RFC1, TMEM223, ZMAT2, GLIS3, RBM7, RPS23, RMND5B, ZNF267, LGALS12, RNF145, GDE1, THBS1, SNU13, STAT6, CCDC159, RNF20, RFXAP, CNOT7, MT-ND4L, VASP, HMGB3, DST, TRMT10C, IFT88, MMP14, HIPK1, ZNF322, MAPK8, SND1, SLC30A9, UTP20, MTRF1L, LAPTM4A, APH1A, NCKAP1, SAR1B, MRM2, CRCP, FCF1, HNRNPF, WDR12, KAT6A, SPMIP1, TRIM16, CCDC97, TRA2A, ATP11B, KLKB1, PDCD6, THAP8, AZI2, FHL5, ZBTB25, MAPK8IP3, RRP36, CCDC50, MED29, RPL23A, FBXO22, SMIM30, COX7A2, CT45A8, COPS7A, AAMDC, CD274, CTNNA1, IFT43, CT45A10, UCHL1, KDELR1, SUMF2, SELENOW, PPP1R2, WDR18, SFXN1, NAP1L4, CELF1, ZNF544, LUC7L3, LRRC8C, USP34, MRFAP1, BLM, EIF2B2, FIG4, PSMD11, CYREN, HNRNPH1, GUCA2A, SPDYA, PYURF, ARHGAP1, ARF4, ADIPOR1, DYNLRB1, TAX1BP1, ITGAV, KLF16, GDI1, GLI3, UTP15, AXDND1, HSPA9, RPL36, COL27A1, RNF141, KDM1B, SYN2, SEPTIN2, RPLP2, PPP1R10, CCIN, MANF, ABCF3, MDM2, ANKRD13A, TIMMDC1, ACTR3, PLK2, DTX2, RPS10-NUDT3, UTP4, ZNF84, DNAJC5, ZNF677, NDE1, SMIM24, TTI2, PDK2, PCDHGC3, FAABTP, CAPRIN1, TMBIM6, BEST2, PPM1L, OR6S1, SH3BP2, OCLN, PARP12, CDC42EP4, MRTFB, FUBP3, IQGAP1, LGALS3BP, MARCHF2, PEG10, PXDC1, RPL15, PLEKHO1, GNG5, ARHGAP11B, REP15, GAB1, TUBA1C, BSPH1, PIM1, DNM2, DCAF10, GINM1, TMEM109, VIPAS39, HDLBP, DHX34, MAP2K3, PHLDB1, DTNA, TMEM39B, NFIL3, PICALM, OXA1L, TBK1, HEATR6, FSTL1, IP6K1, ACTB, SF3B2, SARAF, ITGB1BP2, SUMO4, DCP1A, ZNF845, UQCR11, H3C2, DHX37, CDK5RAP2, ELOF1, ATP6V1G1, IRGQ, CRLF3, FXR2, ACIN1, CAPZA2, IFFO2, NCSTN, MCUR1, NRN1, RPL18A, MAVS, LRP10, CHMP2B, PCGF5, EIF5B, UBE2C, ALCAM, NPLOC4, UBQLN1, IBA57, DDX3X, OSBPL10, PTGFRN, EIF5A, MED26, BIRC2, IL7R, CHRNA9, STRN4, CLN5, HNRNPC, MMS19, UBB, COL6A1, PSMC3IP, QSER1, SLC38A2, MT-ND5, SCGB3A1, UBN2, HNRNPD, PRRC2A, SLC5A6, TC2N, TXNDC5, GON7, UNC93B1, UBE2H, TRAF7, DSC3, HNRNPA0, MAP2K4, EIF4E3, BOLA1, COL1A1, CD164, DPY19L1, IGF2R, TMED7-TICAM2, HDAC2, STARD7, GNPAT, H1-5, ENAH, SELENOS, SRPK1, FZD9, NDUFAF7, ATF7IP, SLC25A38, SLF1, COA5, FAM120A, TNRC6A, ZNF513, DNAH11, THAP5, NUMB, MMS22L, ARHGDIA, SYN3, RACGAP1, ZNF703, GNB1, TOM1, METTL9, KBTBD2, LASP1, PSAP, RBM15B, APH1B, IFNGR2, FAF2, ARPC5, GAS1, CLEC2L, PEX19, EXOSC9, SLC11A2, MRPS6, TMF1, ATL2, AFDN, KIFBP, NKX2-4, CANX, MATR3, TCF3, PTPN11, MCM2, MPZL1, ANKUB1, POLR1A, UNC45B, SLC9D1, CHPF, PRIM2, NACC1, SLC41A1, GET4, SLC71A2, KPNB1, NR1I2, HYPK, KIAA1143, VAPB, GPATCH2L, SELENON, RPL18, SENP2, ADGB, PAICS, TRIOBP, PVRIG, GLYR1, PFN1, H2AJ, NOP10, DAZ4, PPP1R8, MROH8, PFDN1, TMEM59, SECISBP2, RUMY1, RPL37, TMX3, PABPC1, TAGLN2, RTF1, CDK4, RGN, ASCL5, FBXO10, FTL, TBCD, SGPL1, MCM3, FAM111B, PNKP, HSPA4, AOC2, POLG, LPCAT3, GCNA, ITPRID2, DGKI, EGR1, GRINA, SETSIP, SELENOV, AP3S2, DSE, DCAF13, MYL6, MT-CO3, CPSF2, MLF2, SOX9, LRIG1, NRF1, TTPAL, NUDT4B, CDK2, UBE2W, SMN1, SPTAN1, PSMB3, YME1L1, DAAM1, PKN1, STRADB, GFUS, SLC6A15, PLEKHM3, BAP1, CXCL13, SRSF3, VGLL4, FAM53A, TCEA2, MOV10, SIGMAR1, SULT2A1, GLO1, CDC42SE2, DDX18, HNRNPUL1, TOGARAM2, RAB5A, FANCD2OS, PDCD2, PSMD10, DHX9, ATP6V1B2, PSMC5, CD83, RAP1B, TSR2, TM9SF3, MTERF2, RIT1, AVIL, RBM39, NAT10, PSMC2, SDR39U1, AGO3, GNRH2, MIF, DENND2B, FKBP14, ZFR, NRAS, MRPL35, SYPL1, GDAP2, ATP1A1, TANK, TSSK6, PLCG1, ERAP1, NPIPB12, TRRAP, DR1, MGAT1, USP11, CYTH1, CERS5, COLGALT2, PER3, HCRTR1, HMGCR, TFG, UPK3BL1, GPD2, ATP6V0A2, SPCS3, NKTR, ATXN10, MCRIP1, TMEM106B, AKT2, ILF2, CNIH4, ZC3H14, FBXO21, BZW1, FGFR1, EFCAB6, BANF1, KANK1, DCLRE1C, C3orf38, ARL5A, C11orf58, PIGM, SEC11C, TOR1AIP2, DNAJB12, SLC60A2, ABCF1, SKA1, SLC25A5, CHTOP, FUS, TXN2, SMAD4, SDC3, TSPAN6, CGGBP1, LMBRD1, ANXA1, ENSA, LTO1, LMBR1, C6orf62, ATXN2, SLC35A2, SLC35E1, ATMIN, SREBF1, RPS4X, SLC50A1, AKAP13, CD81, GLS, VIL1, XRCC6, ACOT2, FBXW9, THOC1, ACAT1, CCL2, NUSAP1, AZIN1, TUBG1, RBMX, PCYOX1, EXOC5, TOMM22, KIAA0930, MBD2, MAP4K3, TSC22D1, TXLNG, UBE2M, WDTC1, PEBP1, SLC1A2, DAPK2, CPNE8, ZNF577, POM121C, SPX, HDAC1, GPAT4, RPL24, API5, WDR1, EMC1, GSTP1, CREB5, LAGE3, GID4, BBS10, MSL2, BTBD3, NOL11, BAHCC1, SRP72, SLC3A2, UBA52, GINS3, AVL9, TSPAN3, SCAF11, GPBP1, RENBP, SLC19A3, RPN2, CRTC2, KIAA1217, ZC3H13, NSD2, LMAN2, ZBTB35, PIGC, GRK2, PRELID1, EIF2AK4, ELOC, CCDC28B, SAMD4A, TPR, RYBP, FAM76B, ANXA5, MMP2, LARP1B, DNM1, EIF2S1, SKI, GPX1, PERP, FBXO4, CSK, COPS6, NRP1, PRKDC, CAPZB, CCDC138, STEAP1B, SRP14, PHAF1, CDCA4, DKC1, LITAF, PRPF38B, ZC3H11A, GLOD4, DBN1, BCL7B, NBPF26, UBE4B, PDAP1, IZUMO4, ZNF692, DUT, HECTD1, ZNF280B, SIPA1L2, MYD88, TRIM32, HSPD1, COQ7, HOXB3, ZNF324B, ST3GAL6, ARHGAP11A, RHEB, TOGARAM1, SPMIP6, MEX3D, DIMT1, GOLGB1, RPL27A, CTNNB1, RAB5B, NPIPB4, LMNB2, SNRPD2, CAP1, SBNO2, FAM177B, SIX5, ETF1, SUCLA2, PPP2CA, RPS13, HMCN2, NAA15, ANXA6, GTF2H2, C5orf15, HES7, FARP2, HACD2, BIRC5, MTMR1, SNX12, PTP4A1, NSUN5, SSX2IP, VPS4A, GTPBP2, ACTG1, PHACTR4, PRPF19, VEZF1, BLMH, TIMM8B, NCAPD3, TTYH3, BRI3, AJUBA, EIF3B, NSD3, NFKBIA, AHSA1, ZNF275, CDH24, ARF5, EMP3, IL40, PLPP5, PNRC2, CDCP1, ZNF512, NBPF14, FKBP11, WDR82, PHF23, ACTN4, CNN3, PLEKHA3, MFN2, HEBP2, CPSF7, ELK3, HIGD1B, RPS6KA3, NUP42, JRK, ATP1B3, RFC3, LARP4B, SLC7A1, ALDH1B1, PPIF, CALR, UBE2D3, NGDN, KHSRP, PDLIM4, H3-3A, CYB561, RGPD6, KIF7, TIGAR, KANSL1, FOXK1, FEZ2, RNPS1, PCBP2, GTF2H2C, BUB3, SAP18, DDX42, GPX4, TYRO3, TIGD3, NF1, TP53I13, SLFN11, HYCC1, RTL6, STMN1, RGPD8, PFAS, ZNF765, ADAR, CDC26, HDGF, PACS1, VASH1, TJP1, GPX2, CALD1, PITX1, NSMAF, IGF2BP2, NUDCD3, C22orf31, ZBTB6, FABP5, KANSL2, FOXP1, PLAUR, SP3, H4C15, REXO2, BEX1, PPP4R2, PAK2, ORMDL3, EIF3I, SNX7, HFM1, RNF220, FLT1, PRDX3, GARS1, PRKD3, FOXK2, ZNF525, SAR1A, TSN, EEF2, EIF4G3, ARL1, CCDC34, EZH2, REEP2, PSMC4, TRA2B, DDX39B, TMEM258, ILF3, FAM91A1, AHCYL1, RRAGA, NPEPPS, KMT2A, TRMT13, BCLAF1, TMEM120A, HOXB9, FLOT2, KPNA4, PWP2, ANKRD52, TRIM74, NUFIP1, SETD7, HSPA8, TXNDC16, FAM131A, DDAH2, EEF1G, THOC5, CAV2, KCNS1, GTF2I, KITLG, ASB14, AP5Z1, TIMM17A, TMEM164, NDC1, BCAT1, FSCN1, CT45A6, HNRNPR, CYRIB, ERRFI1, EXTL3, PARP1, ZNF394, MRGBP, NFIC, SLC4A2, PLAU, LOX, POLR2A, ADAM10, LMOD2, AHCTF1, AFF1, RFPL4AL1, SDHD, PILRB, RPRD1B, TXNRD1, SEPTIN7, CHD5, MEIS2, XPR1, TSPAN14, ANO6, GMPR, PHF8, IPCEF1, SMAD3, KHDRBS1, DERL1, NR2C2AP, RPN1, RSF1, GANAB, E2F6, ALDOA, CT45A5, FOXO1, RETREG2, FAM107B, PSMD2, HNRNPM, HPCAL1, MKRN1, CCNH, PNMA2, DPH2, CMTM6, RAC1, NPIPB3, PLBD2, STAT3, RBM4, ORMDL1, NBPF15, MIDEAS, MYH9, DNAJB6, RNF167, CDCA5, PDS5A, PNN, KIF20A, SIPA1, HSBP1, ALG13, UBE2A, GATAD2B, COL6A3, RPS15A, USP46, PPIL4, PTP4A2, NAA38, CCDC86, EMC6, TSLIG3B, SMNDC1, RIF1, ARPIN-AP3S2, FTCD, SIX2, XPO6, GMDS, SNRNP40, GNG10, POLR1F, CT45A7, CLSTN1, PPP1R11, TTK, GPBP1L1, PEA15, STK17A, RPLP0, USP22, TUBA1A, BRD3OS, LAT2, LAMP2, YAF2, PPTC7, TRAM1, ERGIC3, PLPBP, SMARCE1, TSHZ1, PKN2, NBPF9, NPHP3, SGTA, PAQR3, ZBTB9, UBE2B, METTL2B, ERBIN, SH3BGRL3, MYBL1, CTDSP2, CS, PHF1, ACTR8, CD99, PARPBP, FNBP1L, PDCD7, SSPN, MRPS27, SACK1E, MRPS25, PSME4, RASL10B, MT-CO1, ALG10B, ZNG1E, TOP2B, ADD1, ZNF281, SNAPC4, RPLP1, PNISR, H4C9, PRPF3, MINDY3, LIN52, EFR3A, DPYSL2, SMC4, ZDHHC5, SLC37A3, AHR, DOCK7, DBNL, ATN1, TXNL4A, AP3M1, ADORA2B, ORAI2, MOCS2, SLC39A8, LAMB1, NOTCH2NLA, MRNIP, HMGA1, MKLN1, GCN1, SPAG17, RIC8B, ARIH2, GINS1, SPPL3, CSNK2A3, PYROXD2, HSPE1, LPCAT1, SPCS1, GAL, FN1, NADK, UBQLN2, TCP1, VPS26C, CRACD, PANK2, TNC, G3BP1, ELMO3, TTLL3, NPM1, ATP6V0B

Column: ADVS-11-2400692-s004.xlsx-Supplementary_Table_7_Ribo-seq-Table_7_Ribo-seq_protein_coding_gene
Genes (465): ING5, BANP, NOC3L, URI1, SRPK1, AK3, PNPLA3, MSANTD3, ATF1, RAB32, NASP, RANGAP1, ZSWIM7, EIF3G, CREB3, DNAJC9, LTBP1, ASPH, HGS, IL4I1, SCAMP4, ISL2, RAD23A, SLCO4A1, ITPA, ZNF787, YKT6, EPDR1, SHF, ARMC8, WSB1, LRP1, EIF5, CUTA, SLK, JUN, C19orf53, KLC4, IDUA, ATXN10, TOE1, ALG10, ERP29, NAP1L1, C3, ATAD2, ING4, TM7SF3, CXCL8, BCOR, KCNN4, SEL1L3, EGR1, CALU, LSR, DHX32, GPAT3, SPHK1, NUP188, RPL32, EXOC6B, CSNK1E, NOP14, ADAM8, PABPC1, KTN1, RPL38, DNAJB1, MRPL50, PSMB7, ADORA2B, ITGA6, VGF, TIMM10, MAGT1, AMIGO2, PAPPA, VCAM1, SERBP1, DDX41, KXD1, POLR2D, RPL11, LRP8, ADAM17, TTC7A, ARFGAP2, SRPK2, SELENOI, AARSD1, GOLGA8A, UBXN11, NCAPH, RAB28, PNO1, EGFR, NTN4, NOP56, SERPINB8, YJU2B, CCDC137, DOCK10, ENOSF1, RBM39, HNRNPA1, CIRBP, PFDN5, PCGF3, RPL3, PANK4, PDAP1, ABCE1, TPP2, EIF1AX, ITGA2, ANAPC5, MCOLN3, RPS18, LMAN1, UTP15, MRFAP1, CLNS1A, PPP4R3A, IGFBP4, YWHAE, FUBP1, MYBL2, FOXM1, ARFGAP1, NFKB1, GPBP1, DEGS1, PRMT1, THOC2, LPCAT4, MFN1, NFKBIA, NPLOC4, MAT2A, SET, VKORC1, RCN1, CD44, NUDC, DONSON, ICMT, SF3A1, NUP210, GHITM, IPO7, EMD, GOLGA8B, CENPV, AKAP8L, IL1A, SPAG7, UGCG, HMGA1, PMPCB, ATP2B1, NBPF14, COL7A1, SRRM1, INHBA, PRKDC, FTSJ3, SLC25A32, IDH3G, CCZ1B, NTM, TMED2, SEPTIN9, PAIP2, RPA3, TMEM145, SLC35F2, MTERF3, NELL2, DKC1, EIF3D, SLC35A4, PCED1A, ARPC5, ANKLE2, RPS12, NDUFB1, TMEM209, ATG4B, H4C14, LEO1, SLC1A4, CDK11A, CZIB, ZNF598, PODXL, UBE2V1, TFPI2, SAP18, SAE1, WBP11, MAPKAPK2, GAPVD1, RPL13A, FNIP1, SMYD5, RNF13, HMGN1, KAT5, SRSF10, ZNF367, WDR54, CDH13, TAF1C, UBAP2, MSRB1, NOP53, SLC22A4, NONO, SLC25A1, UNG, ZRANB2, C1orf174, TIE1, ZC3HC1, ADAM9, PRKAA1, COPG2, PTPRF, IQCB1, CHST14, BOD1, ANKMY2, XPO1, CLDN1, RNF34, TOR1AIP2, ARL6IP4, SERPINB6, TSPAN3, NEMP1, CENPB, NIBAN1, DMPK, GRPEL2, ORAI1, RANBP1, CKS1B, PDS5A, ABRACL, POLR2J2, IGF2BP2, MCM2, LRR1, EI24, GADD45B, ERLIN1, SEL1L, CDCP1, TMEM54, RFC3, POLR3A, QPCT, IL6ST, PSRC1, TRAPPC2L, ATXN2L, BRD4, AKAP12, CTSL, SLTM, STK4, DSCC1, PARP2, HLA-B, EIF4A2, TSPAN6, SMC2, ME3, C1orf52, UAP1, PPP4R1, TXLNG, SH3KBP1, EFNA4, P4HA2, UTP18, PHPT1, INTS7, C11orf68, UNC50, ANPEP, DCAF8, SLC37A2, TIMM13, ATRAID, NT5E, CDC123, NPM1, APH1B, DDX39A, DENND6A, RPL28, DDX11, RTN4, TMED7, SPC24, KIF22, DYNLT2B, LAMP1, SIRT6, RSRC2, MCM3, SLC38A9, NEK6, GLE1, CIB1, GTPBP2, ZMYND19, ZMAT2, LARS1, CTSC, HUS1, TMX1, BHLHE41, GFPT2, PSEN1, RFC5, EIF4E2, DDX17, SRSF7, GGCT, CCNL2, GPBP1L1, ACTN1, GNS, SETSIP, SAMD1, MTA1, DNPEP, PRKAR1B, OCIAD2, PACS2, SLC35B2, CLEC2D, NOTCH2, MANBAL, CENPO, ANO6, TIMELESS, PTGS2, BRIX1, VLDLR, TRIR, RPL23, CLK2, PCOLCE2, COQ10A, NCAPD3, IFRD1, PHB2, BMERB1, LTBP3, SLC11A2, DMRT2, SELENOS, GDE1, STMN1, HES7, CCND1, RAD21, ABCD4, STX1A, RHOT2, MCMBP, PRPF4, TSN, ATP13A3, LY75, STX10, DNER, DOLPP1, ARFIP1, COQ10B, RCN3, LOX, CNOT11, IPO4, ERGIC1, PLAU, PLEKHG5, ADAM10, CCNL1, EIF3M, TRA2B, P2RX7, ATP2B4, MVD, LAMB1, POLD1, ACOT9, ECHDC1, ATG4C, ZFPL1, XBP1, UNC93B1, CEP164, MAPRE1, CREG1, LAMP3, CREBZF, ODC1, PPP1R15A, ETS1, EDARADD, LTV1, CCDC34, ITGB1, WDR45B, GRB2, CAST, CXXC1, USP16, EIF2B5, TSPAN2, HEBP1, SNX13, DBNDD2, CD9, PLK3, TLCD1, BCL2L2-PABPN1, LRP10, DAD1, CCDC77, CAPN2, H2AC6, LAMC1, HEATR5B, H1-5, GUK1, PPWD1, LSM5, RPS27, ARHGEF2, PPM1G, MNAT1, H3-3B, STAG2, GIGYF1, CDC50A, PPIL4, ITGA3, CHST11, CPSF6, ZNF384, BEX4, POLR1C, REEP5, INHBE, TMEM50A, ZNF207, AXL, HAUS5, PPP5C, BCAR3

Column: ADVS-11-2400692-s004.xlsx-Supplementary_Table_7_Ribo-seq-Unnamed_7
Genes (467): ANPEP, H2AC6, ING5, RPL38, NASP, C3, PSEN1, CENPO, NEMP1, LTV1, MAPKAPK2, HLA-B, RPL28, CPSF6, FUBP1, ATF1, MRPL50, CCDC77, PFDN5, ARFGAP2, PRKAR1B, DDX41, ISL2, GFPT2, NOP53, GHITM, RPL11, TOR1AIP2, IQCB1, TSPAN6, LOX, PMPCB, IFRD1, ERP29, EMD, IPO4, DMRT2, CALU, CNOT11, ZNF787, INHBE, REEP5, TRAPPC2L, DYNLT2B, NELL2, EIF4E2, GDE1, CCND1, TOE1, ARFIP1, ZMAT2, CHST11, ETS1, BANP, TRA2B, RBM39, CHST14, ALG10, CREBZF, DAD1, PDS5A, MCM2, P2RX7, MYBL2, EXOC6B, STMN1, PTPRF, GNS, STK4, NBPF14, KXD1, LTBP3, VLDLR, ICMT, TIMM13, TMED7, RSRC2, IGFBP4, SERPINB6, DOLPP1, WBP11, CDC50A, MAT2A, CLNS1A, MCOLN3, LMAN1, H4C14, SLC11A2, TMEM54, PPM1G, HMGA1, CCZ1B, UAP1, CTSC, NUP210, ERGIC1, GPBP1L1, RAB32, SLC37A2, EI24, C1orf52, CREG1, TFPI2, LAMP1, WSB1, DNPEP, TSN, RCN3, NFKBIA, PRKDC, ANKLE2, SLCO4A1, RHOT2, ZNF384, MAPRE1, DCAF8, ZNF207, LAMP3, AK3, INHBA, TMEM145, QPCT, CTSL, COPG2, HAUS5, PHPT1, CSNK1E, SMYD5, DMPK, AKAP12, DDX11, NCAPD3, C19orf53, UNC50, NUDC, MSANTD3, EIF2B5, MANBAL, RFC5, UBXN11, JUN, RFC3, HES7, YJU2B, NCAPH, C11orf68, SERBP1, H1-5, UNC93B1, SAP18, IL4I1, NEK6, SOD2, MCM3, SLC38A9, SIRT6, STX10, DKC1, AARSD1, TMEM50A, IPO7, TIMELESS, TM7SF3, STX1A, DBNDD2, LTBP1, IDUA, LARS1, DNAJC9, BCAR3, PLAU, PARP2, ANKMY2, SPC24, GPBP1, DENND6A, ACOT9, AXL, LSR, SRRM1, STAG2, P4HA2, NTM, ADAM8, SLC25A1, ZRANB2, RPL32, ITPA, SRSF7, CAPN2, GRB2, CLEC2D, SF3A1, POLR2D, CCNL1, PPP1R15A, PAIP2, RTN4, PCOLCE2, SLC35F2, LRP1, NOP14, PTGS2, TPP2, BRD4, BHLHE41, HMGN1, MCMBP, RPL23, SRPK2, BEX4, DDX17, TMEM209, MFN1, TRIR, GOLGA8B, CD44, HUS1, XPO1, IGF2BP2, RANGAP1, NOP56, PANK4, TLCD1, KCNN4, EIF4A2, USP16, RPS12, PRPF4, FOXM1, CENPB, PPP4R1, CDH13, RPL13A, VCAM1, CENPV, NTN4, TAF1C, ARL6IP4, LRP8, ZC3HC1, IL6ST, UTP18, RPS27, SAMD1, SMC2, BCL2L2-PABPN1, RNF13, XBP1, BOD1, IDH3G, AMIGO2, H3-3B, EIF3D, EGR1, COQ10B, ODC1, GTPBP2, CDK11A, RCN1, TMX1, DNER, AKAP8L, CLK2, NPLOC4, ATP2B1, CIRBP, UBE2V1, PODXL, ARFGAP1, RAD23A, CUTA, NUP188, SAE1, CCDC34, SLC22A4, CCDC137, ABCE1, HEBP1, TTC7A, ZMYND19, ADAM17, FNIP1, HEATR5B, MTA1, ABRACL, SLC35B2, UTP15, LY75, ARPC5, CEP164, RPA3, SLC1A4, UBAP2, MSRB1, KTN1, APH1B, CXCL8, NDUFB1, ADAM9, GOLGA8A, DONSON, ENOSF1, PRMT1, PCGF3, INTS7, C1orf174, PPIL4, PHB2, MNAT1, NONO, MTERF3, PPP5C, LAMB1, LAMC1, ZFPL1, PPP4R3A, ORAI1, PSRC1, LEO1, ATAD2, ANAPC5, SRSF10, LRP10, GIGYF1, RAB28, DEGS1, CCNL2, RPS18, EIF3G, MATR3, ATXN2L, NIBAN1, ANO6, YWHAE, PPWD1, TIMM10, VGF, TIE1, MAGT1, EGFR, ING4, RAD21, OCIAD2, UNG, THOC2, CLDN1, PACS2, BMERB1, ITGA2, YKT6, ITGA3, CDCP1, SEL1L, GADD45B, NPM1, IL1A, ME3, CREB3, NAP1L1, ABCD4, SPAG7, CD9, PLK3, MVD, POLR2J2, ATP2B4, URI1, GPAT3, ITGA6, KLC4, ADAM10, CKS1B, EIF1AX, SRPK1, PNO1, EIF3M, UGCG, DOCK10, NT5E, POLR1C, DSCC1, CXXC1, SELENOS, ATP13A3, BCOR, PRKAA1, EIF5, NFKB1, SETSIP, PNPLA3, MRFAP1, PABPC1, SHF, ATRAID, HGS, TXLNG, CZIB, NOC3L, ERLIN1, ATG4C, HNRNPA1, SLK, BRIX1, RANBP1, PSMB7, ADORA2B, CDC123, GGCT, POLR3A, TMED2, KIF22, WDR54, SEL1L3, ATXN10, GLE1, ITGB1, SNX13, KAT5, PLEKHG5, PDAP1, SLC25A32, COQ10A, EFNA4, SET, ZNF598, SCAMP4, ACTN1, ASPH, VKORC1, RPL3, SLC35A4, SERPINB8, POLD1, TSPAN2, ARHGEF2, PCED1A, ZNF367, SPHK1, FTSJ3, SEPTIN9, SELENOI, RNF34, ECHDC1, SH3KBP1, DDX39A, NOTCH2, CIB1, GUK1, COL7A1, LSM5, ATG4B, LRR1, EPDR1, EDARADD, LPCAT4, SLTM, TSPAN3, CAST, GRPEL2, ARMC8, DNAJB1, DHX32, PAPPA, WDR45B, GAPVD1, ZSWIM7
